Gene lists read by software from the paper's tables and supplementary files (Rummagene). Names were converted to human gene symbols, whatever the organism studied; row order is not kept.

Genes (6): CASP8, DDX47, KPNA5, PRKACB, RBM3, USP14
Column: 41598_2023_Article_47348.nxml--Gene
Caption: in Sjögren B cells, favoring increased apoptosis. A very similar event was reported in **2**  Output from RiboSplitter showing protein changes for 6 selected alternative splicing eventsCASP8PRKACBDDX47RBM3USP14KPNA5

Genes (897): AACS, ABCB8, ABCC10, ABCF1, ABCF3, ABHD18, ABHD4, ABTB1, ACAD9, ACOT2, ACSL3, ACSL5, ACTL6A, ACTR3, ACTR6, ADAM28, ADARB1, ADCY7, ADIPOR2, ADRM1, AFDN, AFTPH, AGFG1, AGPAT5, AGPS, AHCYL1, AKAP9, ALDH16A1, ALG10B, ALG13, AMPD2, AMPD3, ANKHD1, ANKIB1, ANKRD13D, ANKRD36, ANKZF1, ANTKMT, APEH, APEX2, APLP2, APOBR, ARAF, ARCN1, ARHGAP25, ARHGEF7, ARID1A, ARID5A, ARIH2, ARL10, ARL8B, ARMCX3, ARRB2, ASH2L, ASL, ASPSCR1, ATAD5, ATF7IP2, ATG13, ATG16L1, ATG16L2, ATG4B, ATG4D, ATG7, ATM, ATN1, ATP11A, ATP1B3, ATP5PB, ATP6AP1, ATP6V0A1, ATP6V1B2, ATXN2L, BACH1, BANP, BAX, BBX, BDP1, BEX4, BICD1, BICDL1, BIRC6, BLK, BMAL1, BMPR2, BORA, BRK1, BRPF1, BRPF3, BTAF1, BTD, BTF3L4, BTN2A1, BTN2A2, BTN3A2, BTN3A3, BUB3, C19orf44, C6orf136, CAD, CALM3, CALR, CAMLG, CAND1, CAPN10, CAPN15, CAPN7, CAPRIN1, CAPZA1, CARD19, CARMIL1, CARMIL2, CASP10, CASP8, CBFA2T2, CBX3, CCAR2, CCDC106, CCDC137, CCDC138, CCDC174, CCDC18, CCDC77, CCDC88B, CCM2, CCNDBP1, CCNK, CCT2, CCT5, CCT7, CD19, CD22, CD44, CD46, CD53, CD55, CD83, CDC123, CDC16, CDC25B, CDC37L1, CDC42SE2, CDK10, CDK16, CDK9, CELF2, CEP164, CEP295, CEP63, CEP95, CEP97, CEPT1, CERS6, CHCHD7, CHD2, CHD7, CHPF2, CHPT1, CHTOP, CIC, CLCN3, CLCN4, CLK3, CMC1, CNDP2, CNKSR2, CNOT11, CNOT6, CNPY3, CNTRL, COASY, COG1, COG3, COLGALT1, COPG1, COPS7B, COPS8, COQ6, CORO1A, CPSF6, CREB1, CRTC1, CRYBG1, CSE1L, CSF2RB, CSPP1, CTPS1, CTR9, CUTC, DARS2, DBF4B, DCAF11, DCAF13, DCAF6, DCTN5, DDHD2, DDX21, DDX27, DDX47, DDX55, DECR1, DEF8, DGUOK, DHODH, DHTKD1, DHX30, DKC1, DLST, DMAP1, DNAH1, DNAJA1, DNAJB11, DNAJB2, DNAJC10, DNAJC21, DNASE1, DNHD1, DNM1L, DOCK8, DOLPP1, DPY19L3, DRG2, DTWD1, DTX2, DUS2, DUSP22, DYNC1I2, E2F4, EDC4, EDEM1, EDRF1, EFR3A, EHBP1, EHBP1L1, EHMT1, EIF2B2, EIF2B5, EIF3B, EIF3M, EIF4E2, EIF4G1, EIF4H, EIF5B, ELMOD3, ELP2, EMP3, ENTPD6, ERAL1, ERBIN, ERCC4, ERCC6L2, ERLIN2, ESYT1, EWSR1, EXT2, FAABTP, FAM120A, FAM120B, FAM131A, FAM149B1, FAM174A, FAM185A, FAM234A, FAM91A1, FBH1, FBXO25, FBXO38, FBXO7, FCF1, FCGR2B, FCHO2, FCSK, FDFT1, FIP1L1, FKBP4, FLYWCH2, FMNL1, FMR1, FNDC3A, FOXP4, FOXRED1, FUS, G6PC3, GALNT2, GALNT7, GAPVD1, GARS1, GBF1, GCA, GCC2, GCNT1, GDAP1, GGA1, GHITM, GIGYF2, GMPPA, GNA11, GNAS, GNL3, GNPAT, GOLT1B, GORASP2, GOSR1, GPT2, GRAMD1C, GRK3, GRK6, GSDMD, GTF2I, GTF3A, GYG1, H6PD, HADHB, HCFC2, HEBP2, HERC5, HERPUD1, HEXD, HIKESHI, HINFP, HIP1R, HK2, HM13, HMBOX1, HMGXB4, HNRNPA1, HNRNPA3, HNRNPAB, HNRNPH3, HOOK3, HSD17B4, HSF2, HTATIP2, HTT, IARS2, IFI16, IK, IKZF1, IL11RA, IL18R1, IL4R, ILF3, INPPL1, INSIG1, INTS3, IQGAP2, IRAG2, IRAK4, IREB2, IRF4, IRF5, IRF8, ISCU, ISG20, IST1, ITGA4, ITGAX, ITPA, ITPKC, ITPR3, JADE2, KAT2B, KATNIP, KCNAB2, KCTD17, KDM3B, KDM4C, KDM6A, KIF22, KIF3B, KLF2, KLHL2, KLHL36, KMT2A, KNTC1, KPNA5, KPNB1, KRABD3, KRABD5, KTN1, LAMP1, LANCL2, LARGE2, LARP1, LARP7, LCOR, LETMD1, LIAS, LIG3, LRCH1, LRCH3, LSM14A, LUC7L3, LYPLA2, MACF1, MAF1, MAGED2, MAIP1, MAP2K4, MAP2K7, MAP3K1, MAP3K8, MAPK14, MAPK7, MAPK8, MAPK8IP3, MAPKAPK5, MARK3, MARK4, MARS1, MBNL1, MBNL2, MCCC2, MCM2, MCRIP2, MDFIC, MED12, MEI1, METAP1, METTL14, METTL17, METTL25B, MFN2, MFSD1, MGME1, MIA2, MIA3, MIGA1, MIOS, MLH1, MLLT10, MLLT6, MLXIP, MORC3, MOV10, MPDU1, MPV17L2, MR1, MRPL18, MRPL22, MRPL32, MRPL4, MRPL49, MRPS11, MRS2, MRTO4, MSL1, MSTO1, MTHFD2L, MTMR14, MTO1, MTR, MTRES1, MTX1, MX2, MYL6, MYO15B, N4BP3, NAA16, NAA20, NABP2, NAT1, NAXE, NBEAL2, NBPF12, NBPF8, NCOA3, NCSTN, NDUFB9, NDUFS2, NEDD1, NEK7, NFE2L1, NFKB2, NFKBIB, NFYC, NHERF1, NIBAN3, NIPBL, NIPSNAP3B, NISCH, NKAPD1, NKTR, NMT1, NNT, NOC4L, NOL11, NOLC1, NONO, NOP58, NPEPPS, NPIPB5, NR1H2, NR2C2, NRBP1, NRF1, NSD1, NSUN4, NUB1, NUDT17, NUP205, NUP58, NUP85, OGT, OPTN, OS9, OSBPL2, OXR1, P2RX4, P2RY10, PABIR3, PACRGL, PACS2, PAK1IP1, PAOX, PATJ, PBX3, PCIF1, PCK2, PCM1, PCMTD2, PCNX1, PDCD4, PDCD6IP, PDK3, PDPK1, PFKL, PFKM, PGGHG, PGPEP1, PHF1, PHF20, PHF20L1, PHKB, PHKG2, PIGG, PIK3CD, PIK3R1, PIKFYVE, PLBD2, PLCL2, PLEKHA2, PLEKHM2, PLK3, PM20D2, PML, POLR1C, POLR1H, POLR2A, POLR3D, POMT1, PPIE, PPIG, PPIL2, PPP1R11, PPP1R21, PPP1R7, PPP1R8, PPP2R2A, PPP2R5A, PPP4C, PPP4R2, PPRC1, PQBP1, PRKACB, PRMT2, PRNP, PRPF38A, PRPF38B, PRPF39, PRPF4, PRPF40B, PRPSAP2, PRRC2B, PRRC2C, PRUNE1, PSD4, PSEN1, PSMA3, PSMA4, PSMA6, PSMB3, PSMB4, PSMC1, PSMC6, PSMD11, PSMD2, PSME3, PSMG4, PTBP1, PTER, PTGS1, PTMA, PTPN23, PTPRE, PTPRO, PUS1, PXK, PYROXD1, RAB10, RAB2A, RAB4A, RAB5IF, RABGAP1, RABGGTB, RAD23A, RAE1, RALB, RALGAPB, RANBP2, RAP1GAP2, RARS1, RASA1, RASGRP3, RBBP8, RBM10, RBM14, RBM25, RBM3, RBM38, RBM5, RBM6, RCN2, REC8, RELCH, RESF1, REST, REXO2, RGS14, RHOBTB2, RHOQ, RIC1, RIF1, RINT1, RIOK1, RMND5B, RNASEH2B, RNF10, RNF111, RNF123, RNF167, RNF20, RNF34, RNF8, RO60, RPAIN, RPL7L1, RPP30, RPS5, RPS6KB2, RREB1, RSBN1L, RUNX2, RWDD1, S100PBP, SAFB, SAP18, SAP30BP, SARS1, SASH3, SCFD1, SCYL1, SCYL2, SEC24C, SECISBP2, SELENOI, SELENON, SELENOT, SEMA4B, SENP2, SENP6, SERPINI1, SETD1B, SETD5, SETDB1, SF3B3, SGSM2, SIN3B, SIRAL2, SKP2, SLC15A2, SLC16A5, SLC20A1, SLC30A5, SLC30A7, SLC35A3, SLC37A2, SLC38A6, SLC39A9, SLC44A2, SLC50A1, SLC71A1, SLMAP, SMAD3, SMAP2, SMARCA5, SMARCAD1, SMC4, SMCHD1, SMIM8, SMN1, SMYD2, SMYD5, SNAP23, SNAP47, SNRPB2, SNX10, SNX22, SNX25, SNX30, SP100, SP140, SP140L, SPAG1, SPCS1, SPCS3, SPG7, SQLE, SQSTM1, SREBF2, SREK1, SRF, SRFBP1, SRP19, SRRM1, SRSF11, SRSF3, SRSF6, SSBP1, ST6GAL1, STAB1, STAG3, STAM, STAMBPL1, STAP1, STK16, STK26, STK4, STRIP1, STT3A, STX4, SUB1, SUPT6H, SWT1, SYNE2, SZRD1, SZT2, TACC3, TADA2A, TAF1, TAOK2, TARS2, TBC1D10C, TBC1D17, TBK1, TCEAL3, TCERG1, TCIRG1, TCOF1, TCTN1, TDRD7, TEDC1, TENT2, TERF1, TET2, TET3, TEX264, TFAM, THEMIS2, THOC6, THRAP3, TIMM17A, TIRAP, TLE4, TLK2, TM6SF1, TMEM106C, TMEM126B, TMEM131L, TMEM165, TMEM183A, TMEM43, TMEM63B, TMUB2, TNKS, TNKS2, TOP6BL, TOR1AIP1, TPCN2, TRAF3IP3, TRAF5, TRAF7, TRAFD1, TRAK1, TRAPPC10, TRIM28, TRIO, TRMT10B, TRPV2, TRRAP, TSN, TSPAN14, TSPAN31, TSPYL2, TTC21A, TTC24, TTC3, TTC38, TTLL5, TUG1, TXLNG, U2AF2, UAP1L1, UBA1, UBAP2L, UBE2A, UBE2F, UBE2L3, UBE2Q2, UBE3B, UBE4A, UBE4B, UBL5, UBLCP1, UBR3, UFC1, UGGT1, UPRT, USP10, USP11, USP14, USP15, USP16, USP21, USP30, USP9X, UTRN, UVSSA, VCL, VHL, VPS11, VPS4A, VPS50, VRK1, VTA1, WASHC4, WDFY2, WDFY4, WDR3, WDR36, WDR75, WDR81, WHR1, WNK1, XPO7, XRN2, YBEY, YKT6, YPEL5, YTHDF2, YWHAB, ZBTB48, ZC3H14, ZC3H7B, ZDHHC23, ZDHHC5, ZFAND2B, ZFYVE27, ZKSCAN8, ZMIZ2, ZMYM1, ZNF101, ZNF146, ZNF282, ZNF292, ZNF317, ZNF326, ZNF358, ZNF383, ZNF397, ZNF410, ZNF430, ZNF431, ZNF486, ZNF567, ZNF592, ZNF628, ZNF638, ZNF672, ZNF740, ZNF75A, ZNF761, ZNF839, ZNF85, ZNF880, ZNF92, ZSWIM8
Column: 41598_2023_47348_MOESM2_ESM.xlsx-extended_data_table-gene_id
Caption: The **1**  Supplementary Tables

Paper: PMC10651857
